Paper: PMC5395446
Gene lists read by software from the paper's tables and supplementary files (Rummagene). Names were converted to human gene symbols, whatever the organism studied; row order is not kept.

Column: ECE3-7-2798-s005.xlsx-Table_S7-Unnamed_2
Caption: similar quality scores (mean Q‐scores = 35.6; mean Q‐scores ≥ 30 = 91.5%; Table **S1**)  Click here for additional data file
Genes (142): LHX1, BBS2, FOXB1, CHD8, WDR19, SLIT3, HES1, HOXB7, SETD2, EIF3E, GNAS, ACVR1, CYP26A1, BRF1, HDAC1, HIF1A, AP2M1, SMAD5, MAFB, RAC1, RAB23, CUL3, LRP4, WNT4, NKX3-2, DPCD, DYNC2H1, THOC2, NR1H3, INSIG2, MTHFD1, SUFU, EGF, DMC1, NCKAP1, FGFR3, FZD5, AP1M1, DHX16, MEGF6, MAP2K7, WNT7B, KAT6A, EPB41L5, ID2, CTR9, PTEN, PSIP1, LRP6, PAX6, MEF2A, DNAH5, NOTCH3, EYA1, ALDH1A2, HECTD1, TOP2A, GNAQ, TCF21, NOTCH1, SLC40A1, MEGF8, UTY, NF2, CECR2, DLD, RFX3, SMARCA4, SIN3A, IFT172, ACE, TRIP12, HMCN1, DMRTA2, CNOT3, RPS3A, MIB1, DICER1, TSPO, CDK2AP1, PRKDC, ROCK2, ALG5, BMP7, FUT8, ASCL1, NDST2, PLK4, PICALM, ARF6, TOP1, ZMIZ1, PGAP1, KIF22, LBX1, DNAAF11, TRIP13, SCUBE2, MKS1, BMPR1B, SMO, GRB2, SLC4A8, NR6A1, PTF1A, SRF, HGF, FECH, ASXL2, DVL3, TGFBR1, TBX1, B9D1, COPB2, LAMA1, CELF4, MAPK7, MCM5, HOXA7, LIG4, WLS, CCDC39, PDGFD, KCNMA1, GSK3B, RUNX2, SF3B6, PSEN1, SALL1, DNAAF1, OSR2, EP300, AP1G1, ARCN1, ERBB4, ARL13B, TGFBI, VEGFA, DISP1, SIX3, APBA2, WNT3
